Paper: PMC11990898
Source: Rummagene, which extracts columns of genes from supplementary tables. Genes are given as human symbols even where the study used another organism, and not in the table's order.

Column: molecules-30-01421.nxml-Table_5-Protein
Genes (8): MAPK8 AKR1C3 MT-CO2 MAPK10 IRAK4 MT-CO1 LY96 PTGR2
